Paper: PMC10300346
Source: Rummagene, which extracts columns of genes from supplementary tables. Genes are given as human symbols even where the study used another organism, and not in the table's order.

Column: fncel-17-1208122.pdf-1-Abbreviations
Genes (28): GFAP COL5A3 C4B FLT1 CST3 CD86 C3 CD74 EGFL7 ACSL4 C1QB CD14 APOE CCL3 CHI3L1 BIN1 A2M CXCL16 CST7 B2M CD83 ERBIN FABP5 CNTN2 CX3CR1 CD68 CCL4 CTSD

Column: fncel-17-1208122.pdf-2-Abbreviations
Genes (22): P2RY12 SORL1 SERPINA3 LINGO1 SOD2 SREBF1 HLA-DRA PICALM TMEM119 LPL LPAR6 NRF1 MEF2C IL6 NCAN HILPDA TREM2 IRF8 HLA-E HLA-DRB1 TFEB SPP1
